Paper: PMC9894847
Source: Rummagene, which extracts columns of genes from supplementary tables. Genes are given as human symbols even where the study used another organism, and not in the table's order.

Column: 41439_2023_233_MOESM1_ESM.docx-0-Gene
Caption: 11 variants only in the patients with Alport syndrome (III:3 and IV:1; Supplementary Table **S1**)  Supplementary Tables
Genes (11): CFAP52 COL4A5 DHRS4L2 ENKUR GPR155 IVD KCNJ16 PDLIM5 RBCK1 SLC25A44 ZNF469

Column: 41439_2023_233_MOESM1_ESM.docx-1-Gene
Caption: 11 variants only in the patients with Alport syndrome (III:3 and IV:1; Supplementary Table **S1**)  Supplementary Tables
Genes (6): GCK MATCAP2 MMRN2 SLC2A12 SOWAHC TMEM59L
